Paper: PMC7131892 (part 121 of 222)
Gene lists read by software from the paper's tables and supplementary files (Rummagene). Names were converted to human gene symbols, whatever the organism studied; row order is not kept.

Column: NIHMS1554664-supplement-Sup_DataSet_4.xlsx-GO_MDD_AB-Unnamed_94
Genes (35): ANGPT1, BCL2L10, BRIP1, CBLL1, CCN2, CD226, CELSR2, CEP44, CORO1A, DEGS2, EPB41L4B, EYA4, FUT2, GCK, HTRA2, KIF20A, MYO5A, NFATC4, PARP9, PDCD10, PLSCR3, POLE4, PRKAA2, PSMA3, RIGI, SERP1, STAR, STK11, TET3, TF, TMOD2, TMOD3, TRIM32, WDR41, WNT3

Column: NIHMS1554664-supplement-Sup_DataSet_4.xlsx-GO_MDD_AB-Unnamed_95
Genes (35): ACADL, ARL6, ARPC1B, CAPN3, CHMP4C, CPEB3, ECT2, ERLIN2, FBXO24, FUT7, GABARAPL1, GATA3, GATA4, IL18, ITGB1BP1, KDM3A, LGALS3BP, LGMN, NECTIN4, NR4A3, PARP16, PAX5, PLN, PLSCR1, PML, PYCARD, RABGEF1, RHOBTB3, SORBS1, SPTA1, TARDBP, TET2, VAMP8, VEGFA, ZMYND8

Column: NIHMS1554664-supplement-Sup_DataSet_4.xlsx-GO_MDD_AB-Unnamed_96
Genes (35): B4GALNT3, B4GALNT4, BRD8, CDH18, COL1A1, DENR, DNAH1, EZR, FER, GEM, GLS, GSTM2, HK1, JAK2, NCBP2, NEURL1, NOXA1, NR4A3, PAPLN, PDILT, PMAIP1, PPP3CB, RAB11A, SEC16B, SLF2, SMYD1, STK4, STXBP5, TRIM6, TTPA, TUBGCP2, UBE2R2, UCN, VLDLR, WDR5

Column: NIHMS1554664-supplement-Sup_DataSet_4.xlsx-GO_MDD_AB-Unnamed_97
Genes (35): A3GALT2, ABL1, ALG10, APC2, APP, ARF6, ATF2, CHMP2A, CYRIB, EVL, FBXW4, GHRL, GPAM, GRIK3, IDI2, IGF1R, KCNC4, KCNN4, LYN, MICALL2, MSX2, NTSR1, PAEP, PSMB5, RIOX2, RPS6KB1, SKP1, SLC37A4, SNX4, TCP1, TENM2, TGFB2, VTN, YWHAE, ZNF335

Column: NIHMS1554664-supplement-Sup_DataSet_4.xlsx-GO_MDD_AB-Unnamed_98
Genes (34): ABRAXAS2, ARAP1, BCL6, BSN, CASP1, CD244, CD274, CD2AP, CTH, CTR9, DNAH6, ENPP3, FBXL15, GALNT6, GAPVD1, GID8, GMFG, GPSM2, HMHB1, HOOK2, MAP1LC3B, NLRP12, NMU, NRP1, PAH, PEX11G, PLS1, PSMA6, SDK1, SLC6A4, SOD3, SUMO1, TM7SF2, TNNC1

Column: NIHMS1554664-supplement-Sup_DataSet_4.xlsx-GO_MDD_AB-Unnamed_99
Genes (34): ABCG5, APOA2, BCL10, CCT4, CDHR1, CHD5, CHRNA4, CLIP1, COL1A1, CRYZ, CYP4F11, DNAJC27, GCNT1, GCNT3, GGPS1, GRIK2, HPCA, HPS6, KAT2B, KIF2B, MMP9, MYOG, NEURL1, PPM1F, PRMT6, PTPRS, RABGEF1, SORBS1, TECTA, TNFSF11, TWIST1, UBE2D3, UVRAG, ZFYVE19

Column: NIHMS1554664-supplement-Sup_DataSet_4.xlsx-GO_MDD_AB-Unnamed_100
Genes (34): APOA4, ARHGEF2, CCN1, CIT, CSNK2A1, CTSZ, CUL2, CYP4F22, GBP1, GPHRB, GPSM2, HCN1, HDAC5, HIP1R, HK1, HSP90AB1, HSPH1, IL2, KMT2B, LDLRAP1, LRRC4C, MEGF8, NEK11, NLRP3, PARK7, PFKFB2, PLK1, PRKCB, REEP6, SH3BGRL2, SH3BP1, SH3GL1, ST8SIA2, TRPC3

Column: NIHMS1554664-supplement-Sup_DataSet_4.xlsx-GO_MDD_AB-Unnamed_101
Genes (33): AP1G1, APOA2, APOC3, ARG1, ASCL1, ASH1L, CD3E, CLN3, CYP7B1, DSP, FBXW7, FCER1G, FZD5, GALNT1, GIPC1, HTRA2, KANSL3, KIF21B, LATS1, MAG, MRPL24, NDEL1, PIK3CA, PRKAR1A, PSMA7, RAB8A, RAMP3, RSPO4, S100A8, SOX4, TENM4, TRIOBP, UBE2S

Column: NIHMS1554664-supplement-Sup_DataSet_4.xlsx-GO_MDD_AB-Unnamed_102
Genes (33): ABCG1, AIM2, CHMP3, CKS2, EFNA3, ESAM, FBXL20, FERMT1, GCG, HM13, IL1B, JAK2, KDM2A, KIF17, LAMTOR3, LRP1, MAP1A, MPLKIP, MRPL9, MTPN, PICK1, PKD2, PRDM2, RAB8A, RUFY2, SHLD2, SIRT3, SPON2, TMBIM6, TRAPPC4, TUBG1, VWF, ZPR1

Column: NIHMS1554664-supplement-Sup_DataSet_4.xlsx-GO_MDD_AB-Unnamed_103
Genes (33): ABL1, ACSL3, ATL2, CAV1, CCDC181, CELF4, CRTAM, CTH, CYP1A1, DIAPH1, EDN3, FFAR2, HSPD1, IL17RC, ITGB2, KIF5C, KIRREL3, LSS, NCKAP1L, NCKIPSD, NFKB1, P4HTM, PACSIN2, POFUT4, POLE4, RAB3GAP1, RNF43, SEPTIN2, SNAPIN, ST6GAL2, TRAPPC2L, USP14, WNT5B

Column: NIHMS1554664-supplement-Sup_DataSet_4.xlsx-GO_MDD_AB-Unnamed_104
Genes (33): ARL6IP5, CCL24, CDKN1A, CYP11B2, FDPS, FFAR1, FGF9, GAL3ST4, GALNT13, GPX1, IDE, IL1B, KDM3A, KLF3, LONP2, MGP, MOBP, MPZL2, MRPS5, MTCL1, MYH9, NEK2, NRP1, PANX1, PKLR, RAC3, RLF, SCP2, TNFSF13, TRIM37, USP22, WASF3, ZC3H12A

Column: NIHMS1554664-supplement-Sup_DataSet_4.xlsx-GO_MDD_AB-Unnamed_105
Genes (33): ABCG8, ACTR3B, ADORA2A, ATF2, CBLN1, CDH22, CDK1, CDKN1A, CHSY3, COL12A1, CYP3A4, EFNB2, EXPH5, F2RL1, FMN1, IL23R, KIF14, LIX1, MAP6, MED1, MMP11, MMP15, MYRIP, NLRP11, PARK7, PLEK2, POMGNT2, PPARGC1A, RBBP5, RNF167, SNCA, TNFSF11, WASL

Column: NIHMS1554664-supplement-Sup_DataSet_4.xlsx-GO_MDD_AB-Unnamed_106
Genes (31): APAF1, ATL1, CAMSAP2, CEP250, CHD5, CHMP7, CLEC4E, CSGALNACT1, DAAM1, DAG1, DR1, FDXR, GPLD1, IL1B, ITGB1, LYN, MED31, NLRP3, P2RX3, PARD6A, PLOD3, PPM1F, PRSS54, PSMD9, PSRC1, RAP1A, SFRP2, SHCBP1, TH, TRAPPC1, TRPM4

Column: NIHMS1554664-supplement-Sup_DataSet_4.xlsx-GO_MDD_AB-Unnamed_107
Genes (32): ACTR3C, AXIN1, CLU, CNTNAP2, CYP8B1, DENND5B, EGFR, FOLR1, GLIS2, HDAC1, KMT2A, LRP5, MED1, MRPL49, NEK6, NOD2, NR1H2, PCDH15, PEX12, RCC2, RHOU, SGMS1, SH3BP1, SIX4, SLAMF6, SMOC2, SPIRE1, TNFSF9, TRPV4, TTBK1, UGCG, USP10

Column: NIHMS1554664-supplement-Sup_DataSet_4.xlsx-GO_MDD_AB-Unnamed_108
Genes (32): ANO1, ASH1L, CDH8, FADS1, FHOD3, FZD5, GBGT1, HCK, IAPP, IL26, IMPG1, INVS, LIMK1, MYB, NLRP7, NRXN1, PCID2, PDIA2, PLEKHH2, PRKAA2, PSENEN, RHBDL1, RIMS3, RPL23, SEPTIN1, SMURF2, ST18, TCIRG1, TRAPPC12, TRIOBP, TSC2, VIL1

Column: NIHMS1554664-supplement-Sup_DataSet_4.xlsx-GO_MDD_AB-Unnamed_109
Genes (32): ADGRL3, APOBEC1, AVIL, CAPN15, CCR7, CCSAP, CDKN2A, CHRM2, CIMAP3, DNAL1, EEF2KMT, EXOC3, F2RL1, GJA8, GNAI1, IFNG, KANK1, LGALS9, MGAT4D, NR0B2, P4HB, PAK5, PICK1, PMVK, SALL1, SFPQ, ST8SIA6, STC1, TNNT2, VEGFA, WSB1, XRCC3

Column: NIHMS1554664-supplement-Sup_DataSet_4.xlsx-GO_MDD_AB-Unnamed_110
Genes (32): ABCA1, ALPL, C2CD5, CAT, CD226, CNTN2, CXCL12, CYP2R1, DENND4A, FZD3, GAPDH, GOLGA8B, GSN, GXYLT1, LAMA4, MYH10, MYOM1, NEFH, OR2A4, OXA1L, PCID2, PRDM2, PRSS33, PYDC1, RAC2, RAET1E, SENP5, TMEM214, TNFAIP1, VAMP8, VILL, ZBTB1

Column: NIHMS1554664-supplement-Sup_DataSet_4.xlsx-GO_MDD_AB-Unnamed_111
Genes (31): ACTA2, AP3M1, B2M, BECN1, C2CD5, CD14, CHADL, CYP4F2, ERBIN, EXT2, GRID2, IKZF4, IST1, ITGB1BP1, KDM5B, LIF, OPRM1, POSTN, RAC1, RGCC, RIN1, RPS3, SERPINA12, SET, SFRP1, SYNJ1, TCP1, TGFBR2, TICAM1, UBE2D3, USP31

Column: NIHMS1554664-supplement-Sup_DataSet_4.xlsx-GO_MDD_AB-Unnamed_112
Genes (31): AP1G1, BCL2L11, BIN1, CHIA, CORO1A, CSF3, CYP4Z1, DENND6A, DKK4, DR1, GLP1R, HSPA2, HSPH1, IGLL1, KCNJ2, KLHDC8B, KLHL2, LIPC, LOX, NIN, PARP8, PHF19, PITX2, PPARD, PTGER4, PTPRD, PYCARD, RTN4RL2, SEC16B, SMO, TAOK1

Column: NIHMS1554664-supplement-Sup_DataSet_4.xlsx-GO_MDD_AB-Unnamed_113
Genes (31): ABHD17A, ACAA2, ARHGAP1, C1QTNF4, CCND3, CDH12, CYP4X1, DCC, HPCA, IL15, KCNS1, KMT2A, LACTB, MAPK14, MGAT5, PTCH1, PTPN22, PYCARD, RNF112, SERP1, SIX4, SOX15, SPARC, STAT6, STK3, SUPT7L, TMOD1, TRIM2, UBQLN4, WNT3, WNT3A

Column: NIHMS1554664-supplement-Sup_DataSet_4.xlsx-GO_MDD_AB-Unnamed_114
Genes (31): BCL11A, CCN4, CDK5RAP2, CORO2B, CTSH, CXADR, CYP27C1, DENND2C, DVL3, FBXW7, GHR, GNMT, IL17A, INO80, ITGA2, KIF18A, LRRK2, MVD, MYB, NECTIN2, NODAL, P2RX1, PHB1, PPP1CC, RASGRP1, SPEF1, THBS4, TRIM28, UGT2B4, VTCN1, XPO5

Column: NIHMS1554664-supplement-Sup_DataSet_4.xlsx-GO_MDD_AB-Unnamed_115
Genes (30): ARHGEF16, ARPC5L, ART3, BLOC1S2, CDKN1A, CLDN17, CLYBL, CPQ, CYP4A11, DNAI1, E2F8, EPO, FGF1, FZD5, GABRG2, GPRC5B, GRP, HCK, IL17F, KANSL1, KATNA1, KLHL5, PFN1, PHF19, RIMS2, SFRP1, SOAT2, TNFRSF11B, UBR5, XDH

Column: NIHMS1554664-supplement-Sup_DataSet_4.xlsx-GO_MDD_AB-Unnamed_116
Genes (31): ABCA1, AKR1C1, B3GNT7, CLDN8, CYP7A1, DTX4, ENKD1, EPC1, FCHSD2, GPLD1, HAVCR2, HEPACAM2, IKBKB, KIF25, KNG1, MAPRE1, MRPS18C, NOD2, NUP153, PINK1, PRLR, RARA, SAA1, SESN2, SFRP1, SLC17A7, SLC6A4, SMCR8, SOX15, STMN3, SUPT7L

Column: NIHMS1554664-supplement-Sup_DataSet_4.xlsx-GO_MDD_AB-Unnamed_117
Genes (31): AGMO, ALS2CL, ARFGEF2, ARHGEF10, ASIC2, ATP6V0E1, CCNT1, CD34, CDC50A, CLPP, CST3, CTNND1, DMPK, FLOT2, FOLR2, GLUL, IL1B, KANSL1, KIF3A, LMOD1, NFKBID, NLRP3, NUMA1, PCDH1, PCSK9, PLAT, PRPF19, ST3GAL2, TAF12, TOPORS, WNT5A

Column: NIHMS1554664-supplement-Sup_DataSet_4.xlsx-GO_MDD_AB-Unnamed_118
Genes (31): ADAM2, AP3B1, ARHGEF18, CLASP2, COL7A1, CPEB4, CYP26C1, DHX9, EGR1, ENY2, EXTL1, FASN, GOLPH3, KLK5, MACO1, MED1, MYOM1, PRKAA1, RAB11FIP4, RDX, RND2, S100A9, SLC27A4, TBCC, TLE5, TLR10, TRAPPC5, TRIM3, UNC5D, UVRAG, VASP

Column: NIHMS1554664-supplement-Sup_DataSet_4.xlsx-GO_MDD_AB-Unnamed_119
Genes (31): CASP14, CCNE1, CD300A, CEP192, CLDN12, CTNND1, DNAH8, EFEMP1, ELOVL6, EPC1, GALNT14, HTR2B, IFI16, IL5, NAA50, NAPB, NHERF1, PRMT1, RARA, RNF141, RPH3AL, SPTA1, SYT11, TENM3, TET3, TGFB1, TLR1, TUBGCP4, VAV3, XRN1, ZNF354A

Column: NIHMS1554664-supplement-Sup_DataSet_4.xlsx-GO_MDD_AB-Unnamed_120
Genes (31): AIM2, ALKBH2, B4GALT5, BIRC2, BLK, CCDC69, CLC, CLCN3, CLSTN2, CNTF, CXCL10, CYP7B1, DENND5A, EIF5A2, EPHB2, FN1, IL12A, KAT2B, LIAS, MYH14, PIAS4, PTPN22, RGCC, SEC24A, SPTBN5, TAF12, TBC1D20, TEKT3, TLR6, TRIM21, ZBTB1

Column: NIHMS1554664-supplement-Sup_DataSet_4.xlsx-GO_MDD_AB-Unnamed_121
Genes (30): ACTR2, AKR1C3, ALG8, ANKRD17, AP3M1, APEH, C6orf89, CAMK1, CORO1A, CYTH2, DHCR7, EIF4G2, EML2, GLMN, GRIN2D, HPN, IL10, KDM3B, LGALS9, MPZ, NAA60, P2RY1, PCOLCE2, PRKAR2A, RHOT1, SELENOK, TRAF2, UBE4A, VTCN1, WNT6

Column: NIHMS1554664-supplement-Sup_DataSet_4.xlsx-GO_MDD_AB-Unnamed_122
Genes (30): ABI2, ANKFY1, ARV1, AXIN1, CALCA, CASP3, CBL, CLDN14, CPVL, CYP2A7, DHX36, DYNLRB1, EDEM1, F2RL1, GNAI2, IL13, IL33R, IL6ST, MAP2K2, MGMT, MTPN, NAA60, PCNA, PDCD10, PPP2R1A, PRC1, RWDD3, ST6GALNAC6, TLR4, TRPV5

Column: NIHMS1554664-supplement-Sup_DataSet_4.xlsx-GO_MDD_AB-Unnamed_123
Genes (29): ADGRE2, ANXA1, ASPH, B3GALT2, BICD2, CISH, DLC1, ETV2, FBXO3, FGFRL1, GFM2, IL33, ITGB2, KLC1, LEP, LPL, MBD5, MET, MINDY4, PTAFR, PTPN22, PYCARD, RELA, SLF1, TMOD3, TNR, TRPV4, TWIST1, WNT5A

Column: NIHMS1554664-supplement-Sup_DataSet_4.xlsx-GO_MDD_AB-Unnamed_124
Genes (29): AP1AR, ARPC3, CASP2, CCNB1, CFL2, CIDEA, CLN8, DNAJB6, ECT2, EOGT, GCG, GPER1, GSK3A, HAVCR2, ITGAM, JAML, KCTD10, MICAL3, PPAT, PRG4, RAB11A, RAC2, RACK1, SLC6A19, TAF1L, TLR2, TRAPPC4, TUBGCP3, YWHAQ

Column: NIHMS1554664-supplement-Sup_DataSet_4.xlsx-GO_MDD_AB-Unnamed_125
Genes (30): ADORA2B, APOBR, ARRB1, BBS4, C12orf76, COBL, CYP2A6, EGR2, FRAT1, GNB3, GRB14, GRIK5, IL17RA, IL1A, ITGA5, KCNC1, MAP2K2, NID1, NUP62, PDCL2, PKN1, PSRC1, RNF8, ROCK2, SFRP1, SMO, TBC1D9B, TESPA1, USP42, VCP

Column: NIHMS1554664-supplement-Sup_DataSet_4.xlsx-GO_MDD_AB-Unnamed_126
Genes (30): CASP1, CCL24, CLPX, CSNK1D, DEFB114, EEF1AKMT3, EGLN2, FBXO9, GCG, GRIN1, HBP1, HDGFL3, HLX, LRP4, MACF1, METTL8, MFAP2, MICAL3, MYO5A, MZB1, NTNG1, PPARD, PSMA2, RIPK3, ROCK2, SP1, STAT1, STMN2, STT3B, TRIM28

Column: NIHMS1554664-supplement-Sup_DataSet_4.xlsx-GO_MDD_AB-Unnamed_127
Genes (28): AEBP1, ALOX15B, APC, ATP5IF1, BACH2, BMERB1, CDC73, CHMP4A, CLDN1, CTCFL, CYP2R1, DLX5, F3, GYG1, IFIH1, IGFBP5, IL10, KCNA5, METTL8, NEFM, RBP4, SMAD3, SOCS5, TBCD, TUBA4A, TYMS, UNC13B, WASL

Column: NIHMS1554664-supplement-Sup_DataSet_4.xlsx-GO_MDD_AB-Unnamed_128
Genes (29): APOE, ARHGEF10, CASQ1, CAV1, CHMP1B, CTCFL, CTSD, DENND4B, FSCN3, KIF3A, MALT1, MRPL16, MTHFR, NKX3-1, PDX1, PITRM1, PRR5L, RPN1, RPS15A, RXRA, SOS1, SPTBN1, SSC5D, STXBP1, TGFBR2, TUBGCP6, USP22, WASF1, ZNF451

Column: NIHMS1554664-supplement-Sup_DataSet_4.xlsx-GO_MDD_AB-Unnamed_129
Genes (28): ACTR3C, ADCYAP1, CCNH, CCT7, CLDN19, CTNNB1, F2R, FADD, FBXL4, GTF3C4, HTRA2, INO80, INSIG1, MMP8, NCOA3, NDST3, NQO1, PRKAA1, PRUNE1, RASGRP1, RUNDC1, SRF, STXBP3, TLR4, TRPM4, TUBB4A, WNT2, XPNPEP1

Column: NIHMS1554664-supplement-Sup_DataSet_4.xlsx-GO_MDD_AB-Unnamed_130
Genes (28): ABHD17C, ANXA1, APOA1, ATXN10, B4GALNT2, BLMH, CES1, CHML, CLDN3, DDIT4, ERRFI1, FSD1, GRB10, HAX1, IL1B, IL33, IL33R, INPP5K, KNSTRN, LIMK1, NLRP10, PENK, RNF130, SIRT3, STAT3, STAT5B, USP22, VEGFA

Column: NIHMS1554664-supplement-Sup_DataSet_4.xlsx-GO_MDD_AB-Unnamed_131
Genes (28): ARF1, ART5, CCN2, CHMP2A, CLIP3, CORO2A, CPD, CSF1R, FAT3, GABARAP, LGALS9, MTUS1, NMT1, PRDM7, RAP1A, REEP2, RHOU, SEMA5A, SIRT5, SKP1, SLC8A1, SREBF2, STX1A, TBC1D8, TBX3, THBS1, TRAF6, TRPM2

Column: NIHMS1554664-supplement-Sup_DataSet_4.xlsx-GO_MDD_AB-Unnamed_132
Genes (28): ANKRD53, ARHGEF2, ATP5IF1, CADM1, CAMK1, CAPN10, CDC16, CDH16, CLCF1, COL4A3, DENND6B, DISP3, HMGCR, HSF1, IL21, KAT2A, KAT7, LALBA, LTBP2, MTPN, PYM1, SFRP4, SIN3B, SOX4, SRPK2, TGFBR1, TRIM23, WLS

Column: NIHMS1554664-supplement-Sup_DataSet_4.xlsx-GO_MDD_AB-Unnamed_133
Genes (28): ANP32B, ATAD5, CD27, CD58, CDK4, DENND1C, EDEM1, GAS6, GLI3, GTF3C4, KANK1, KCNJ11, KDM4B, KIF5B, LAMTOR2, MAP1S, MET, MGAT5B, NLGN1, NLRP12, PLPP6, PRELID1, SLC12A7, SLC34A1, SLIT2, TGFB3, UBE3A, USP46

Column: NIHMS1554664-supplement-Sup_DataSet_4.xlsx-GO_MDD_AB-Unnamed_134
Genes (28): BCL7B, CD2, CD28, CPE, DENND1B, DNAJB6, EFNA1, ESPL1, HRH2, IL1B, KCNC3, LCAT, LIF, LMOD2, MAPK11, MPC2, NUMA1, P2RX2, PCDH7, PDPK1, PTPN22, RNF7, RPE65, SNCA, TECTB, TESK1, TUBGCP2, UGT3A2

Column: NIHMS1554664-supplement-Sup_DataSet_4.xlsx-GO_MDD_AB-Unnamed_135
Genes (27): AKR1C3, CBLB, CCDC126, CLIP1, COBL, CPA4, CPZ, CRADD, CXCL12, DMRT1, FFAR4, GATA2, GOLPH3L, INSR, IQGAP2, KNG1, MYBPC3, PEX11B, RAB29, ROBO1, RRAGC, SORL1, SPACA3, SPIN1, TBC1D26, TNN, UBA2

Column: NIHMS1554664-supplement-Sup_DataSet_4.xlsx-GO_MDD_AB-Unnamed_136
Genes (26): ANTXR1, ATP6V0B, B3GALNT1, CCL24, CSF3, FES, GCH1, HAT1, HGFAC, ITGAM, KLHL18, MRPL36, NUMA1, PRDM7, RASA1, RDX, S100A8, TGFBI, TLE4, TLR5, TNFSF4, TRPV1, TTLL9, UBAC2, VAV1, WNT5A

Column: NIHMS1554664-supplement-Sup_DataSet_4.xlsx-GO_MDD_AB-Unnamed_137
Genes (26): ADA, APP, ARF1, CADM1, CD36, CLU, CREB1, CTDSPL2, HAUS8, IFNA2, ITGB1BP1, KANK1, KLHL24, MRPL13, MYOD1, PCBD2, PFN1, PLXNA1, RDX, RFNG, ROBO1, SMAGP, TTBK1, UFSP2, WASL, YEATS4

Column: NIHMS1554664-supplement-Sup_DataSet_4.xlsx-GO_MDD_AB-Unnamed_138
Genes (25): A1BG, AKAP7, AKT1, ARHGAP18, CLDN20, CSGALNACT2, CTSC, FSCN3, KDM4B, KIF20B, KIF3A, LAMP1, LRRK2, MTOR, NUSAP1, PPP1CA, PPP1R9B, PRDM12, RAPGEF1, RINT1, SOX7, STXBP5L, SYT11, TGFB3, TTL

Column: NIHMS1554664-supplement-Sup_DataSet_4.xlsx-GO_MDD_AB-Unnamed_139
Genes (26): ACTR3, ARG1, B3GNT2, BCL10, CHCHD1, CLSTN1, DNMT1, DVL1, EIF2AK3, FANCL, FFAR3, FMOD, GPR68, GSN, HMGB1, IGHMBP2, ILDR1, KIF23, MDFIC, NUP98, OPA1, PARP9, PLOD3, POR, PRKAR1A, SELENOS

Column: NIHMS1554664-supplement-Sup_DataSet_4.xlsx-GO_MDD_AB-Unnamed_140
Genes (26): ACTR3C, ALOX5AP, BIRC6, CD274, CYCS, DUSP10, FOXO3, FUT3, GATA3, IL1RAP, IQGAP1, KIF20B, LIF, METAP2, MRPL52, MSRB2, NHERF1, PCDHB1, PRR5L, REEP2, RYR3, SERAC1, SPTBN1, TNFRSF4, TSLP, ZNF304

Column: NIHMS1554664-supplement-Sup_DataSet_4.xlsx-GO_MDD_AB-Unnamed_141
Genes (26): ANXA4, BOK, CASQ2, CD3E, CFL1, CPA4, EGFR, IL40, ITPKB, KCTD1, LIMK1, LTA4H, MMP19, MTUS2, MYH3, OS9, PDPK1, PER2, PPP3CB, REG3A, RTN4, SEC16B, SLC39A12, SUMO1, TMOD3, UGT2B7

Column: NIHMS1554664-supplement-Sup_DataSet_4.xlsx-GO_MDD_AB-Unnamed_142
Genes (26): APC, CNOT6L, COL10A1, DAB1, DHX9, DPAGT1, DRC4, ENDOU, GCGR, GRIN1, HAT1, HSPD1, LZTS2, MRPL57, PAK1, PKD2, PRKAA1, PSRC1, RNF19B, SERP1, SRC, SYBU, TACR1, TGFBR1, TNFAIP1, ZP3

Column: NIHMS1554664-supplement-Sup_DataSet_4.xlsx-GO_MDD_AB-Unnamed_143
Genes (26): ACER2, ADSL, B3GALT1, EGF, FBXW4, FN1, GLUD1, HRK, KANK1, KDM6B, MBP, MYO18A, MYOD1, NAV1, NFKBIZ, NPEPPS, ODAM, PI3, PTPRM, RHOQ, RPS3, SMARCC1, TARDBP, TRIM62, TXN, USP5

Column: NIHMS1554664-supplement-Sup_DataSet_4.xlsx-GO_MDD_AB-Unnamed_144
Genes (26): ANKRD1, ASCL1, BCAS3, BGLAP, CDC42EP2, CLEC9A, DNMT3A, DOHH, FBXO2, FGF8, GAB1, HOOK1, P2RX4, PIDD1, PIK3R1, PLEK, POFUT3, PRMT7, SELP, SENP6, SH2D1B, SLPI, SPTBN2, STXBP1, TESK1, TRIM6

Column: NIHMS1554664-supplement-Sup_DataSet_4.xlsx-GO_MDD_AB-Unnamed_145
Genes (26): ANP32B, APC, BCL11A, BST1, DSG4, DVL1, F2R, FBXO6, FLRT3, HPCA, INS, KMT5C, MEP1A, MIP, MRPL11, PARP14, RAET1G, RB1, SCAMP5, TCF7L2, TNKS2, TNR, TRPM4, TSLP, TWF1, WRAP53

Column: NIHMS1554664-supplement-Sup_DataSet_4.xlsx-GO_MDD_AB-Unnamed_146
Genes (25): AMIGO3, ARHGEF17, CAPZA1, CARD16, CEP162, CKAP5, CUL4A, CXCL12, DKK1, DRD2, DYNC1LI2, FER, GZMK, IDE, KLHL12, KLRK1, MEN1, MMP24, NUMA1, PAEP, PARP15, PRDM12, TNFSF15, TP53, TTBK1

Column: NIHMS1554664-supplement-Sup_DataSet_4.xlsx-GO_MDD_AB-Unnamed_147
Genes (25): CCNY, CD244, CORO1C, CRHR1, CSF3, DSCAML1, ELP3, EPS8, ERBB2, FLRT1, GLUL, LCK, LGR4, LNPEP, MAP7, MRPL48, PAK1, PML, RGS2, SORL1, TNKS, TRIM28, UBE3D, USP17L2, VEGFC

Column: NIHMS1554664-supplement-Sup_DataSet_4.xlsx-GO_MDD_AB-Unnamed_148
Genes (25): ADAM8, AKT1, AKT3, APOE, BNIP3, CCNB1, CCT7, CLEC6A, CPAP, CYP1A1, DNMT1, EGR1, EXOSC6, FBXO30, GRIN2A, KCTD3, KPNB1, NECTIN3, RDX, RNF43, RPS3, TRPV4, TWIST1, UGT2A1, USP4

Column: NIHMS1554664-supplement-Sup_DataSet_4.xlsx-GO_MDD_AB-Unnamed_149
Genes (25): ARPC3, CDC73, CDH5, CHUK, CTDSPL2, DPY19L1, ECE1, EPHA2, FOXL2, GATA6, JMY, LRP1, PFKM, PFN1, PIAS3, PXDN, SMCR8, SOCS2, TIRAP, TLR9, TNFAIP3, TOR1B, TTLL4, WDR48, WNT3

Column: NIHMS1554664-supplement-Sup_DataSet_4.xlsx-GO_MDD_AB-Unnamed_150
Genes (25): ABHD14A-ACY1, B4GAT1, CAPZA3, CD226, CKAP2, COL5A1, CREB1, DDB2, DIABLO, FMN2, GHSR, GJA1, HMSD, MIF, MYADM, MYL2, P2RX1, PFKFB2, PPP1R9B, PREB, RNF146, TOR1A, TP53, TP53BP2, ZNF304

Column: NIHMS1554664-supplement-Sup_DataSet_4.xlsx-GO_MDD_AB-Unnamed_151
Genes (25): ABCA12, ACSL3, ARHGDIB, BMP6, CLOCK, COL1A1, DERL1, FBXL5, FUT1, GAK, IL18, LAMA5, NRXN1, ODF2, PFN1, PIK3CA, PREPL, PRKAA1, RPS27L, RPTOR, SHLD3, SPCS1, SPP1, TRIM16, WHAMM

Column: NIHMS1554664-supplement-Sup_DataSet_4.xlsx-GO_MDD_AB-Unnamed_152
Genes (25): ADAM23, ADAM8, ALG10B, AMIGO1, BAG4, BRD4, CDK5RAP2, CHRNE, CPTP, FZD10, GADD45GIP1, HNF1A, HSF1, ITPR2, KIF20B, LGALS3, LYN, MCU, PRKAR1A, RIPK1, SOX4, STAC, UBE2B, WBP2, WDR35

Column: NIHMS1554664-supplement-Sup_DataSet_4.xlsx-GO_MDD_AB-Unnamed_153
Genes (24): APP, B3GNT4, BARD1, COL1A1, CYRIB, DYRK1A, HK1, IL1B, ITGB1BP1, KIF12, MAP3K7, MRPL14, NDUFA13, NEDD9, NKD2, NR4A1, ORM2, PODNL1, PSMD14, RANGRF, SPTBN5, TIGIT, TRIM32, USPL1

Column: NIHMS1554664-supplement-Sup_DataSet_4.xlsx-GO_MDD_AB-Unnamed_154
Genes (24): ABITRAM, AKT1, B3GNT5, CLDN7, DCTN3, FBXW2, FRAT2, GHRL, KMT5C, MAPT, MED1, MPP2, MX1, MYH3, NCOA5, NUP54, ORM1, PCSK4, PHACTR1, PHF21A, PIK3R1, PNPT1, RTBDN, TNFRSF14

Column: NIHMS1554664-supplement-Sup_DataSet_4.xlsx-GO_MDD_AB-Unnamed_155
Genes (23): AREL1, CADM1, CAP2, CARM1, CCK, DYDC2, EGFR, EMILIN1, FFAR2, FUT2, GCA, HMHB1, KLC4, MATN3, MRPS11, NCK1, NUP58, PLS1, SMURF2, TLR9, TNFAIP1, USP15, WNT1

Column: NIHMS1554664-supplement-Sup_DataSet_4.xlsx-GO_MDD_AB-Unnamed_156
Genes (24): CATIP, CCT6A, CD1D, CLDN5, EMILIN2, EPC2, FFAR1, GCNT4, GIP, HTRA2, IST1, KIF13A, KLHL29, MAPK12, MEN1, MIF, NHERF1, NUP54, PDPK1, PLK4, PTK2B, SLAIN2, SOX9, WASF1

Column: NIHMS1554664-supplement-Sup_DataSet_4.xlsx-GO_MDD_AB-Unnamed_157
Genes (24): ADRA1A, ATP13A2, CIB1, CRYAB, DMTN, HMGB1, IFT20, IL1B, IRF3, KBTBD7, LOXL2, LYN, NPEPPS, PCDH9, PEX5, PKP4, PPP1R9A, PTK7, PWP1, SERPINF1, ST8SIA3, STOM, TUBB2B, USP34

Column: NIHMS1554664-supplement-Sup_DataSet_4.xlsx-GO_MDD_AB-Unnamed_158
Genes (24): ADORA2A, BCAS3, CLDN6, CNOT9, DAPK1, ELP3, ENAM, EPHX2, FCER1G, FUT7, HSPA8, INS, MRPL30, NFKB1, NLRP3, NUMA1, NUP58, PINK1, PROC, RNF170, RPL23, SETDB2, SRF, TCF7L2

Column: NIHMS1554664-supplement-Sup_DataSet_4.xlsx-GO_MDD_AB-Unnamed_159
Genes (23): CEP126, CLOCK, CPE, DMTN, DYNC1LI1, KAT7, LNX2, MATN2, MGAT4C, MRPL40, NEK5, NPPB, NUSAP1, PAK1, RAC2, ROBO2, SEMA5A, STAT5A, TNFRSF13C, TP53, TPSG1, TRIM25, VSNL1

Column: NIHMS1554664-supplement-Sup_DataSet_4.xlsx-GO_MDD_AB-Unnamed_160
Genes (24): ACTL6A, BCAN, CAPN10, CARD18, CPZ, CRTC3, DPYSL3, EXT1, HNF1A, ITGB1, ITGB2, KIF18B, KIF23, MAP3K5, PAPPA2, PCDHB13, PLK2, S100A9, SCPEP1, SIX1, SMO, TPPP3, TRIM6, TRPV4

Column: NIHMS1554664-supplement-Sup_DataSet_4.xlsx-GO_MDD_AB-Unnamed_161
Genes (24): ARPC3, B4GALNT4, CARMIL2, CCT5, CDHR4, CHRNB2, CIT, CLEC5A, CLN3, FZD5, GLRB, HAPLN2, HAUS2, HAX1, IRF4, KLF2, MAP3K7, MBP, PDGFRB, PDZRN3, PHIP, TMEM59, TP53, TRPM4

Column: NIHMS1554664-supplement-Sup_DataSet_4.xlsx-GO_MDD_AB-Unnamed_162
Genes (23): ADORA1, AKAP9, ANK3, APCS, ARID2, BLOC1S1, DBN1, DDRGK1, EGFR, FCRL3, GALNT9, LRRC49, MYL2, NCKAP1L, NPHS1, P2RX3, PARK7, RAB5A, RNF2, RTF1, SELL, SMAD4, TRIM28

Column: NIHMS1554664-supplement-Sup_DataSet_4.xlsx-GO_MDD_AB-Unnamed_163
Genes (23): AIM2, ARPC5, ASPH, BICD1, CCND1, CDCA5, CDKN1B, CHI3L1, DBH, GDPGP1, HRG, MDM2, NR1H2, PCDH18, PFKL, PIK3R1, POR, RBBP6, STMN3, TET1, TNFSF13, TUBGCP4, UCHL5

Column: NIHMS1554664-supplement-Sup_DataSet_4.xlsx-GO_MDD_AB-Unnamed_164
Genes (23): BAG3, BCL6, COL12A1, CR1, ECE1, FOLR1, IL23R, KIF3A, KLHL7, MAP1LC3C, MEPCE, NKX6-1, PEX14, POSTN, PPAT, PRDM5, PTPRT, RMDN3, SLC12A4, TAF5L, TMOD4, UPP1, YIPF5

Column: NIHMS1554664-supplement-Sup_DataSet_4.xlsx-GO_MDD_AB-Unnamed_165
Genes (23): ANO1, APH1A, ATP6V1F, B3GALT5, BCL10, CAPRIN2, CDC42EP3, EPC2, FAT4, FOXP1, GPD1L, IL17RC, KANSL2, LOXL2, MRPL42, NEDD9, NLRP3, PREX1, RACK1, STOM, TRIM24, TTLL7, UHRF2

Column: NIHMS1554664-supplement-Sup_DataSet_4.xlsx-GO_MDD_AB-Unnamed_166
Genes (23): ACTR3, ADCY4, ASPH, CNOT12, COL4A2, DYNC2LI1, EDN3, F3, FBXO5, FIS1, GLI1, IHH, KCNA10, LMOD3, MAP3K12, NR0B2, PLXNB2, PWP1, RNF11, ST6GALNAC3, TCF7L2, UCN, ZIC1

Column: NIHMS1554664-supplement-Sup_DataSet_4.xlsx-GO_MDD_AB-Unnamed_167
Genes (23): A3GALT2, ADAMTS8, AIMP1, CAPZA2, CCT8, CTSD, DCHS2, DRD2, EPB41L5, LMOD1, LRPPRC, PAK1, PDCD6, PHACTR1, PRKAA1, RAB22A, RXRG, SETDB2, SH3BP4, TGFBR2, USP3, WNT5B, WWP1

Column: NIHMS1554664-supplement-Sup_DataSet_4.xlsx-GO_MDD_AB-Unnamed_168
Genes (23): ARPC2, ATM, BBS2, CAP2, COLEC11, F2RL1, FEZ1, GALNT17, KAT7, LAMC1, LIME1, LYN, MAS1, NPTN, PCDHB11, PEDS1-UBE2V1, SPTA1, SPTBN1, TP53, TRIM54, TRPM8, VPS29, XPO4

Column: NIHMS1554664-supplement-Sup_DataSet_4.xlsx-GO_MDD_AB-Unnamed_169
Genes (23): ACTL6A, ANK3, ARL3, CBX8, CHEK1, CLASP2, COA8, CTLA4, CUX2, ILDR1, MBP, MMP8, MRPL23, MYH10, NRG1, POFUT2, RNF114, SERPINE2, SLC30A8, TACR1, TRPM4, VASP, WASF1

Column: NIHMS1554664-supplement-Sup_DataSet_4.xlsx-GO_MDD_AB-Unnamed_170
Genes (23): BLID, CBR4, CCDC88A, CCN3, DNMT1, FER, FKBP10, FZD10, GCNT1, GPER1, HINT2, HMGA2, ICOS, KIF20B, MED20, MKKS, PCDHGA1, POSTN, RER1, SPCS2, SPTA1, SRF, VPS16

Column: NIHMS1554664-supplement-Sup_DataSet_4.xlsx-GO_MDD_AB-Unnamed_171
Genes (23): ATP6V1E1, B3GLCT, BAG3, CAMK1, DMRTC2, DRD3, DSTN, GLRA3, GRIN2B, IL15, IRF4, KCNB1, KLHL31, MRPS17, OPRM1, PCDHA9, PRKCD, RAB8B, SEMA5A, SHROOM3, TINAG, USP35, WIPF1

Column: NIHMS1554664-supplement-Sup_DataSet_4.xlsx-GO_MDD_AB-Unnamed_172
Genes (21): ADGB, APBB1, ARFIP1, ARRB1, CCR7, CENPE, EDEM1, F2RL1, LOX, MAPK14, MED1, MMP7, MRPL20, PAM, PCDHA8, PINK1, PLEK, POU4F1, PTPN14, SIRT3, SLC34A1

Column: NIHMS1554664-supplement-Sup_DataSet_4.xlsx-GO_MDD_AB-Unnamed_173
Genes (22): BCL2L11, C1QTNF2, CARM1, CHIA, CLEC4E, DIAPH1, DPYSL3, EDN2, FCER1G, MMP20, MRPL33, PCDHA7, RBCK1, RICTOR, RND3, RTF1, SHH, SNX3, TNFAIP3, TTLL8, UGT2B15, UHMK1

Column: NIHMS1554664-supplement-Sup_DataSet_4.xlsx-GO_MDD_AB-Unnamed_174
Genes (22): ALMS1, EPB41, GABARAPL1, GLRA1, HECTD3, HP1BP3, MDFI, MICAL3, MICALL2, MMP27, NOD2, PCDHA5, PDGFRB, POFUT4, PPARG, PRDM16, PRDM5, PRKCA, PTPN22, RAG1, UCHL3, ZIC1

Column: NIHMS1554664-supplement-Sup_DataSet_4.xlsx-GO_MDD_AB-Unnamed_175
Genes (22): AP1G1, ARF6, DAB2, DBN1, KIF21A, LEF1, MACF1, MMP13, MRPS6, NPHS2, NSMCE2, OR51E2, PADI3, PCDHA4, PRKAA1, PTK7, SCUBE3, SENP5, TRAF2, UBE2J2, UGT2B17, VTCN1

Column: NIHMS1554664-supplement-Sup_DataSet_4.xlsx-GO_MDD_AB-Unnamed_176
Genes (22): ADAM9, CAPZA1, CDC25C, CHSY3, DPYS, ETFBKMT, FBXL12, GAS2L3, HAVCR2, IDE, INPP5K, ITGB2, KLHL24, PADI1, PCDHA2, RABGEF1, SLC29A1, STAT6, THBS1, TWF2, VDAC2, VIL1

Column: NIHMS1554664-supplement-Sup_DataSet_4.xlsx-GO_MDD_AB-Unnamed_177
Genes (22): B3GNT6, BAG4, CHMP1B, CNOT11, CPN1, DDC, EMILIN1, FOXP1, HDGFL3, IQGAP1, KANSL2, LGALS9, MTF2, NOD2, PCDHA1, PCNT, PRR5L, RHOU, RNF6, SIGMAR1, TBX18, UBR4

Column: NIHMS1554664-supplement-Sup_DataSet_4.xlsx-GO_MDD_AB-Unnamed_178
Genes (21): ACTR3, ADORA2A, ARHGEF2, BRAF, CILP, COLGALT2, COPS5, FBXL16, GDPD5, IGF2, IL13, KATNB1, LGALS7, MDM2, NDEL1, PTPRA, SEMA5A, SETD1B, STOM, USP21, VPS11

Column: NIHMS1554664-supplement-Sup_DataSet_4.xlsx-GO_MDD_AB-Unnamed_179
Genes (21): ALAD, AXL, CABP1, CDC42EP1, CLDN9, DCAF1, GLUL, GOLGA2, KIFC3, KL, MAD2L2, METTL21C, MMRN1, NPM2, PNP, PYDC1, RNF6, SCPEP1, SKP1, SPTBN1, VPS28

Column: NIHMS1554664-supplement-Sup_DataSet_4.xlsx-GO_MDD_AB-Unnamed_180
Genes (21): APRT, BAIAP2L2, BTG2, DESI2, DHX9, FRAS1, GPX4, HMG20A, LARS1, LDLRAP1, LOXL3, MAP1LC3B, NACC2, NFKBID, NLGN2, PPP2CA, RGS4, RNF112, SNCA, SQSTM1, TENM3

Column: NIHMS1554664-supplement-Sup_DataSet_4.xlsx-GO_MDD_AB-Unnamed_181
Genes (21): APIP, CAMK2D, CDC42EP5, CNN3, CPXM2, CSNK1A1, CXCR5, DOCK4, DRC4, FBN2, GLT6D1, HERC2, HTR2B, KCNB1, MEN1, MYRIP, PCDHA13, PRKAA2, SKIC8, TACR1, TMIGD2

Column: NIHMS1554664-supplement-Sup_DataSet_4.xlsx-GO_MDD_AB-Unnamed_182
Genes (21): ALDOA, ARL6, CCDC88A, CCNA2, CD14, CD320, CNST, COL2A1, GCSH, IL6, KLHDC7B, LAMTOR5, MGAT4D, MLST8, NCOR1, PCDHGC3, PINK1, PLG, STMN1, TMOD2, ZNF385A

Column: NIHMS1554664-supplement-Sup_DataSet_4.xlsx-GO_MDD_AB-Unnamed_183
Genes (21): BLK, CCDC88B, DBF4B, DMTN, FZD5, KCNA5, KCNA6, KIF2B, KISS1, LMOD2, LUM, MYOCD, NPHP3, PCDHGC5, PLAU, PROX1, QTRT1, ROCK2, SETD7, UBE2M, WIPF1

Column: NIHMS1554664-supplement-Sup_DataSet_4.xlsx-GO_MDD_AB-Unnamed_184
Genes (21): AMOTL2, APOA1, APOE, CCT3, CLTC, ESCO1, FCER1G, HEXA, IL10, IL12A, KERA, KIF5B, LPIN1, MAT1A, NLN, NSD3, PCDHGC4, PLEK, PRKCE, RACGAP1, TRIM28

Column: NIHMS1554664-supplement-Sup_DataSet_4.xlsx-GO_MDD_AB-Unnamed_185
Genes (21): ALMS1, ARPC1B, ATP13A2, BCAS3, CBX4, FBLN5, GPR27, KCTD14, KPTN, MMP19, P2RX4, PRDM14, PRKCI, RPL26, SCARF2, TLR4, TNIP2, TPPP, UBE4B, UGT2B11, WNT5A

Column: NIHMS1554664-supplement-Sup_DataSet_4.xlsx-GO_MDD_AB-Unnamed_186
Genes (21): ALG3, ANP32B, APC2, CALM3, CD36, FGG, INPP5D, MFAP1, PARK7, PCDHAC1, PLA2G1B, PYHIN1, SMAD4, SS18, SSTR5, TAF5, TDO2, TNNT2, TRAF3, TRPM4, USP45

Column: NIHMS1554664-supplement-Sup_DataSet_4.xlsx-GO_MDD_AB-Unnamed_187
Genes (20): ATM, BCL2L11, CAPZA1, CCN2, CSNK1D, DNPEP, DTX3L, FGA, HTR1B, IGFBP2, IL33, LGALS9, LRP5, OLFM1, P3H4, PCDHA11, PCSK6, TRH, UBE2D2, UBE2J2

Column: NIHMS1554664-supplement-Sup_DataSet_4.xlsx-GO_MDD_AB-Unnamed_188
Genes (21): ARHGEF2, CASQ2, CDK4, CRYAA, DMRTC2, FGB, GMFG, IL13, KCTD15, MFGE8, MTA2, PCDHA10, PEPD, PRKCE, TAL1, TBCD, TLR2, TRAF7, UGT1A9, USP34, ZC3H12A

Column: NIHMS1554664-supplement-Sup_DataSet_4.xlsx-GO_MDD_AB-Unnamed_189
Genes (21): ARRB1, BAP1, BCL10, CCL11, CHEK1, DISP1, HIP1R, ITGB1BP1, ITGB2, MAD2L2, PCDHA12, PIAS3, PPID, PTAFR, RNASEL, SIRT3, STAMBP, TGFB1I1, UGT1A1, WNT4, WNT6

Column: NIHMS1554664-supplement-Sup_DataSet_4.xlsx-GO_MDD_AB-Unnamed_190
Genes (21): ABITRAM, CDH13, CEP170, FBXW9, GBP5, GPR183, HMGA2, LATS1, MSX1, PCDHGA12, PCNT, PRDM16, PRKCD, PTGER4, RGS4, SORL1, STRN, TBC1D4, UGT1A8, USP22, WASHC2C

Column: NIHMS1554664-supplement-Sup_DataSet_4.xlsx-GO_MDD_AB-Unnamed_191
Genes (21): ARID5B, CASP1, CIB2, CORO1B, EML4, FGG, GFOD2, GNL3, ITGAM, MAP1B, MTF2, PCDHGB6, RAB3GAP1, RHOC, STMN1, TGFA, TRIM21, TRIM32, UGT1A10, UNC5CL, VPS11

Column: NIHMS1554664-supplement-Sup_DataSet_4.xlsx-GO_MDD_AB-Unnamed_192
Genes (20): ADORA2B, CALM2, CCNL1, COL6A1, CSH1, CTDSPL2, DDOST, FGA, KCTD18, MAPKAP1, MYRF, PCDHGA5, PEX11B, PROX1, SAP18, SDC1, SETDB1, TERT, TRIM5, TRIM58

Column: NIHMS1554664-supplement-Sup_DataSet_4.xlsx-GO_MDD_AB-Unnamed_193
Genes (21): APOA1, ARNT, BRIP1, CLPP, DYNC1LI1, FGB, GCH1, GRIN3B, IWS1, KIF20B, MBIP, PCDHGA7, SHH, SOCS5, SOD1, SPDYA, SPTBN2, TGFB3, UBE2G1, UGT1A7, USP16

Column: NIHMS1554664-supplement-Sup_DataSet_4.xlsx-GO_MDD_AB-Unnamed_194
Genes (21): ARFIP2, ATG4C, BCL2, C1QTNF4, CDC25A, COL6A2, FBXO44, FZD5, GPER1, KCNS2, KPTN, NICN1, PCDHGA6, RBP4, RHOQ, SLC2A8, SMYD2, TADA1, UBE2C, UGT1A4, VAX2

Column: NIHMS1554664-supplement-Sup_DataSet_4.xlsx-GO_MDD_AB-Unnamed_195
Genes (21): ADAMTS10, ALG11, BCL9, C2CD2L, C3, CAMKMT, CCT6A, CKAP5, MALT1, MED10, MICALL2, PCDHGA8, PDX1, PER2, POC1A, SUV39H2, TEK, TLR4, TNNT2, TRIM46, TYSND1

Column: NIHMS1554664-supplement-Sup_DataSet_4.xlsx-GO_MDD_AB-Unnamed_196
Genes (20): ATP6V1G1, BAIAP2, CAMSAP2, CDK5, FBN3, GALNT4, IQSEC3, MARK1, MKRN1, NAT8, NPEPPS, PCDHGA10, PCSK2, RANBP3L, RAP1GAP2, RASGRP1, SLC6A1, TRIM55, TRIP12, ZC3H12A

Column: NIHMS1554664-supplement-Sup_DataSet_4.xlsx-GO_MDD_AB-Unnamed_197
Genes (20): BAP1, BCAS3, CCN2, CPEB2, CRP, HDAC1, HSPG2, LIPT1, MMP24, MYD88, PCDHGA11, PFN4, PGGT1B, PLS1, PRKCA, RNF122, SAA1, SKI, SYBU, YWHAZ

Column: NIHMS1554664-supplement-Sup_DataSet_4.xlsx-GO_MDD_AB-Unnamed_198
Genes (21): ARF6, CASQ2, CCN1, CD34, CDK5R1, CHRM3, COLEC12, EML3, MAD2L2, MED6, METTL21A, MGARP, PCDHGB2, POC1B-GALNT4, PRDM9, PSMB2, RNF20, SHH, SORBS3, STAT5B, TP53

Column: NIHMS1554664-supplement-Sup_DataSet_4.xlsx-GO_MDD_AB-Unnamed_199
Genes (20): CCT2, CEP131, CITED2, F10, FDX1, GRB2, INCENP, ITGB1BP1, KCNB1, MICALL2, PCDHGB4, PTK2B, SNCA, SPART, TINAGL1, TLR1, TLR6, USP16, VHL, WLS

Column: NIHMS1554664-supplement-Sup_DataSet_4.xlsx-GO_MDD_AB-Unnamed_200
Genes (21): ABITRAM, ACTR3B, ADCY3, CAPZA3, CDK5, CLDN23, DDB2, DPT, ERBB2, FEZ1, GHSR, GLMN, NPM2, PCGF6, PLK1, PROZ, RAD21, RGS4, SELP, SETD7, UGT2A2
